Source: Rummagene, which extracts columns of genes from supplementary tables. Genes are given as human symbols even where the study used another organism, and not in the table's order.

Genes (6): FGD1, FGD6, FGD4, FGD5, FGD2, FGD3
Column: pone.0080551.nxml--Unnamed_0
Caption: **Table 1**  Summary of Focus Group Discussions Participant CharacteristicsFGD1FGD2FGD3FGD4FGD5FGD6FGD7FGD8FGD9FGD10Overall

Paper: PMC3827434
